Paper: PMC10301401
Source: Rummagene, which extracts columns of genes from supplementary tables. Genes are given as human symbols even where the study used another organism, and not in the table's order.

Column: medicina-59-01138.pdf-0-Gene
Genes (11): MAOA, DRD3, CNR1, ALDH2, SLC6A3, TPH2, TEF, MAOB, COMT, BDNF, CRY1
